Paper: PMC7894524
Source: Rummagene, which extracts columns of genes from supplementary tables. Genes are given as human symbols even where the study used another organism, and not in the table's order.

Column: MRD-88-15-s002.xlsx-Sheet1-Unnamed_2
Caption: Supporting information  Click here for additional data file
Genes (215): TSBP1, H2AC6, HUWE1, TEX44, FAF1, TEKT2, POC1B, DNAJC11, TSGA10, DDI1, PA2G4, DNAI4, DNAJC5, RALGPS1, CCT3, CCDC136, SPATA3, LMNA, PDPK1, VCP, SPAG8, FAM221B, TEKT5, SRPK2, ARIH2, FSCB, CFAP43, GCN1, SPATA6, CYLC2, OSBP2, DNAJB8, WDR64, COIL, CATIP, COPS8, TBATA, TMEM190, HECA, CISD1, CCT6B, CAPZA3, SPATA31E1, CFAP45, SUGT1, GAPDH, DPY19L3, SPATC1, SH3GLB1, ARMC12, RPL18A, RALGAPA1, PLEKHA8, ODF1, TMEM89, ANTXRL, FNDC8, RAB2B, CLSTN2, CEP135, CIMIP2A, DNAH17, EFCAB6, PRKAR1A, SUMO2, RGS22, ACE, ROPN1L, PDCD6, STK33, GARIN2, QRICH2, TUBB4B, CCDC183, DYNLT2, SPMIP6, ANKEF1, RAB8A, SEPTIN4, RPL28, NSF, FANCD2OS, CCIN, RPS8, KGD4, NEB, MTX1, SPEF2, MYCBPAP, NSFL1C, ROPN1, SPMIP1, H3-5, CCT8, CEP44, VAMP3, PI4KA, RIIAD1, RSPH6A, CAPZB, AGPAT5, TEKTL1, HMGB4, ALDOC, IARS1, HMGA1, ARMC10, SPATA32, PDHA2, CCDC159, HIP1, SYPL1, OAZ3, SPATA19, DRC7, SPACDR, AQP7, H2BC1, REEP6, ACTRT3, EQTN, SPATA31F1, SPACA1, SPMAP2, DGUOK, TRIM36, AKAP3, GSK3B, PSMD4, VAPA, CNTLN, CLASP1, TFAM, HSP90AA1, CFAP46, TUBA1A, FBXO39, AKAP4, BIN2, LRTM3, BNIP3L, H1-2, TMEM209, TCP11, IL4I1, ACTL7A, IRGC, MS4A14, ODF2, GAPDHS, SPATA18, RELCH, USH2A, AKR7A2, CCNY, ODAD4, PSMA4, NT5C1B, CARHSP1, CALM2, PROCA1, GOT1, CATSPERT, CIMIP2C, BICRAL, VDAC2, CCDC81, UBA1, PSMC1, FSIP2, CFAP77, FHL1, ENTPD1, PCYT1A, TEX55, PHF7, UBA6, TXNDC8, FBP1, ODAD3, LDHC, GSTM3, DNAJB6, ADGB, MIIP, ALDOA, MLF1, H2BC15, RPS10, GARIN3, MNMIP1, CFAP92, SPATA31F3, DNAH8, PPME1, ALMS1, PSME4, TRIM42, SPAG6, LMNTD2, DESI1, NUDT9, TSNAX, LRGUK, PDZD9, TNP2, IQCN, SAMD15, ANKRD42, CLMN, FUNDC2, PPP1R7, SLC26A8, FAM170B, MDH2

Column: MRD-88-15-s008.xlsx-Combine-Unnamed_4; MRD-88-15-s003.xlsx-Sheet1-Unnamed_4
Caption: Supporting information  Click here for additional data file
Genes (414): DNAJC5B, PGK1, ATXN3, BPGM, APH1B, GHITM, MAGED1, MS4A5, CCT2, HNRNPU, PSMD4, AUP1, CADM1, AK8, EPRS1, RPS9, CIMIP2A, PEBP1, CCT8L2, PAICS, PSMC5, SYNGR1, UBQLN1, COASY, STX2, USP25, GBE1, BFAR, ZMYM3, KIAA0825, PSMD13, CAND1, SEC31A, RPS6KA1, CCDC136, RAD23A, DYNLL1, PSMC3, BAG6, DNAH3, TRIM42, MROH2B, RPLP0, NGLY1, CYBC1, PGAM2, MAPRE2, NUP98, ATP1A4, FUNDC2, YWHAG, ATP8B3, DNAH2, DNAH8, CSNK1G2, ROPN1, TSSK4, ATP1B3, MROH9, COPS3, SLC3A2, NME1, OTUB1, SHMT1, MROH2A, HUWE1, NSF, PRPS1, FNDC8, MTX1, GAPDHS, UBE4A, DNAJB6, IQCF5, CCT5, NEDD8, SET, RAB14, GGA3, CFAP77, IQGAP2, EIF4A1, PCNX4, PRKAR1A, ARMC10, UBR4, GSTM3, CCT7, PGAP2, CHIC2, IER3IP1, LIPE, PLSCR2, RAB39A, ABCD3, DYNLL2, WWP2, RAB11B, DNAJA4, ARL8B, UCHL5, PDCD6IP, ODF2, HSPA4, HINT3, ATL3, PSMC2, RAD18, RAB23, PSMD1, HSP90AB1, YOD1, ZPBP, PFN2, RHOT1, USP7, CUL3, PTGES3, DCUN1D1, RRAS2, ZNRD2, ME1, ITM2B, PPP2R1A, DNPEP, ACE, RAB10, NT5C1B, FSIP2, MACROH2A1, SUPT16H, TMEM59, SYNJ2BP, RELCH, SPATA19, CAPZA1, EPN2, VARS1, MSL2, ACSL3, MBLAC2, PSMA4, NUP210L, SYNGR4, SLC2A8, UBA1, COIL, GSPT1, TMBIM6, SLC16A1, VAMP3, OPLAH, TRAPPC11, RAB2A, ABCD1, PSMC1, HK1, SGTA, MROH1, FLOT2, TPP2, ENO1, FHL1, PGAM1, CISD1, MYCBP, BSG, DNAJB2, AQP7, ST13, NAE1, TOLLIP, ALDH3B1, BCAP29, SLC2A3, TPPP2, GGPS1, CCIN, ALDH9A1, PRKAR2A, SCAMP3, PGRMC2, GOT1, SCAMP4, KLHL10, TSN, EXOC4, LRRC34, UBXN1, VDAC3, TRAPPC5, SLC2A1, AKAP3, USP14, ALDOA, DNAJB4, EFCAB6, GAPDH, TSSK2, YWHAE, CYB5R1, AP2M1, SCCPDH, PDIA3, DNAH10, ARF4, SLAIN2, HSP90B1, CDC50A, TTC29, STK33, MYO1B, PASK, GSTA2, GINM1, ANKRD28, TXNL1, TM9SF4, SPAG6, NME8, ALDH1A2, CYB5B, SH3GLB1, LDHC, FAF2, SNAP23, SLC30A1, DCAKD, DNAH1, AKR1B1, EIF5A, FSCB, CLTC, WWP1, LARS1, PSMA5, PSMA2, DNAH17, SORD, PPP4R1, ACTG1, TRAPPC13, SLCO6A1, RAB8B, MPZL1, YWHAZ, IQCN, RAB1A, LRRC57, PTGIS, RPS3, HSPA2, TMEM225, CCNY, RAB42, GET4, ACSL6, CAPS, CUTC, STIP1, ZNF451, HACE1, ARF3, NUP93, TCEAL4, TECR, CDK16, TPI1, TTLL12, PSMC6, ATP6V1A, VDAC2, CABYR, ARIH1, HSPBP1, CCT3, PDILT, POR, PPME1, FAAH, PSMD5, PRKACA, ADRM1, ATP11C, PNPLA7, GPX4, TCP1, RANBP17, SRR, AGPAT5, CTXN1, PAPOLG, SPATA32, EPM2AIP1, ACRV1, HSPA4L, DNAH7, SDCBP, UBA3, GNPDA2, PEX5, FAM161A, CYLD, LAMP2, YWHAQ, VAT1, COX4I1, ARMC12, IARS1, EEF1G, RAB2B, DDRGK1, NAPEPLD, UCHL1, CLMN, TBCD, FBXL13, MINDY3, PPIL6, FASN, CCT4, USP5, DESI1, SPA17, UBE2N, HSPA1L, CD59, AKR1B10, UCHL3, PPP1CC, UBA52, KIDINS220, LAPTM4A, SCAMP1, HMOX2, MT-CO2, NUP155, KPNB1, PSME4, TUBB4B, SAXO1, ARL11, CCT6B, ATP6V1G2, DNAJB13, USP4, CFAP36, TXNDC8, HIP1, NEDD4, HNRNPF, PKM, COX6C, TKFC, EEF1A1, COX6B2, ITPR3, GLUL, TUBA8, HSP90AA1, PROM1, PRDX5, FTL, CTDSP2, EIF3K, CCT6A, ACTRT2, PLA2G6, AKAP4, RPS6KA3, ABCB6, GNAS, GALK1, RER1, IPO5, ARF6, PPP2CA, VCP, MS4A14, RMDN2, CCT8, TMEM190, CIBAR2, RARS1, ALDOC, CUL5, PSMD3, ZDHHC19, DNAI1, XPO1, PITPNA, ITCH, ARL8A, PI4K2B, SLC9B1, SPINT2, ANKRD42, CYB5R3, JAM3, ATP9B, SLC2A5, AK1, OXSR1, UBA6, ACR, SLC6A16, GSTT1, SPATC1, CAPZA3, SPACA9, PDPK1, AK9, NPEPPS, OAZ3

Column: MRD-88-15-s006.xlsx-Combine-Unnamed_2
Caption: Supporting information  Click here for additional data file
Genes (216): FHL1, CNTLN, OAZ3, ROPN1L, CCT6B, TFAM, ROPN1, RAB2B, HIP1, RSPH6A, IL4I1, IARS1, PSME4, ODF2, AGPAT5, CATIP, BICRAL, LRTM3, ALDOC, SYPL1, ANKEF1, RIIAD1, MYCBPAP, HMGA1, STK33, TXNDC8, WDR64, DYNLT2, PA2G4, CLMN, CIMIP2C, FAM221B, DNAJC11, COIL, HUWE1, CCDC159, CCT8, RALGAPA1, GOT1, ARIH2, DDI1, VDAC2, TBATA, SPMIP6, NSFL1C, H2BC15, VAPA, SPATC1, SPMAP2, PHF7, ODAD4, CAPZA3, CIMIP2A, CARHSP1, ENTPD1, QRICH2, GSK3B, SPATA31F3, TMEM209, TSBP1, CISD1, CCDC183, TUBB4B, HMGB4, ANTXRL, FUNDC2, TCP11, SLC26A8, PDHA2, IQCN, AQP7, H3-5, IRGC, SH3GLB1, FAF1, SPMIP1, PPP1R7, RPS5, FANCD2OS, NUDT9, ALDOA, CALM2, FNDC8, TUBA1A, CLASP1, EQTN, DRC7, SPATA3, PPME1, MLF1, VAMP3, CATSPERT, DESI1, PCYT1A, DGUOK, OSBP2, CFAP45, SEPTIN4, ODAD3, CCT3, PLEKHA8, MNMIP1, SPACA1, KGD4, AKR7A2, H2AC6, USH2A, TSGA10, PSMA4, SPAG6, DNAI4, SPACDR, PSMC1, RGS22, RPS8, SPATA32, FSIP2, CAPZB, GARIN3, MDH2, SPATA6, UBA1, TMEM89, SRPK2, GAPDHS, CCNY, PROCA1, EFCAB6, CEP135, COPS8, SPEF2, DNAH17, CCDC136, TRIM42, TEX55, DNAH8, TRIM36, TEKT2, PDPK1, GARIN2, TEX44, POC1B, SAMD15, AKAP3, H2BC1, LRGUK, FAM170B, RPL28, GCN1, RPS10, AKAP4, SPATA18, DNAJC5, DNAJB8, MTX1, SPATA31E1, PDCD6, LMNA, GAPDH, TEKTL1, BNIP3L, CCIN, TMEM190, HECA, BIN2, ACTL7A, DNAJB6, TNP2, REEP6, UBA6, NSF, ALMS1, FBP1, CFAP43, CLSTN2, CFAP92, ACE, HSP90AA1, RAB8A, MIIP, VCP, ADGB, SPATA31F1, SPATA19, PSMD4, SUMO2, RELCH, CFAP77, GSTM3, CFAP46, PRKAR1A, TEKT5, CEP44, ARMC12, DPY19L3, NT5C1B, H1-2, CYLC2, SPAG8, ANKRD42, PI4KA, MS4A14, ACTRT3, PDZD9, FSCB, ODF1, TSNAX, LMNTD2, LDHC, RALGPS1, CCDC81, FBXO39, ARMC10, RPL18A, SUGT1, NEB

Column: MRD-88-15-s005.xlsx-Sheet1-Unnamed_5; MRD-88-15-s005.xlsx-Sheet2-Unnamed_2
Caption: Supporting information  Click here for additional data file
Genes (49): AKR1B1, DYNLL1, ABCD1, IQGAP2, PRDX5, HSPA1L, FASN, USP5, KLHL10, SPATC1, EEF1A1, SRR, GSTM3, DNAH3, TBCD, HSPA2, MROH2B, FSIP2, ROPN1, CCDC136, HIP1, MYO1B, RAB1A, YWHAZ, CYB5R1, DNAH8, TUBA8, VDAC3, MAGED1, HK1, ODF2, AK1, NSF, CCT2, AKAP4, AKAP3, HSP90AA1, DNAH1, TUBB4B, RPS6KA3, PGAM2, UBA52, GAPDHS, UBA6, RANBP17, PSME4, FUNDC2, CSNK1G2, UBR4

Column: MRD-88-15-s004.xlsx-Sheet1-Unnamed_2
Caption: Supporting information  Click here for additional data file
Genes (21): ALMS1, CFAP45, H2BC1, SPATA31F3, SPATC1, TBATA, SPATA18, CCDC136, AKAP3, ODF2, SPATA19, SPATA6, H2BC15, GARIN3, NT5C1B, IQCN, ODF1, AKAP4, HMGB4, DNAH8, FSIP2

Column: MRD-88-15-s004.xlsx-Sheet2-Unnamed_2
Caption: Supporting information  Click here for additional data file
Genes (19): NT5C1B, H2BC15, FSIP2, TBATA, SPATA19, IQCN, ODF2, SPATC1, ALMS1, SPATA31F3, GARIN3, H2BC1, AKAP4, ODF1, CFAP45, SPATA18, SPATA6, CCDC136, AKAP3

Column: MRD-88-15.nxml--Gene_name
Caption: according to the number of phosphorylation and ubiquitination sites, respectively, as shown in Figure **1**  The overlap proteins that found both with phosphorylation and ubiquitination in buffalo epididymal spermAGPAT5PSMD4PSMC5PDPK1RPS9AKAP3AKAP4ACEANKRD28ANKRD42ARMC10ARMC12GOT1SPACA9CABYRCCINCLMNPRKACAPRKAR1ACAPZA3CCNYCISD1CFAP77CCDC136COILDESI1DNAJB6DNAH17DNAH8SH3GLB1FAM166AFSIP2ALDOAALDOCFUNDC2GSTM3GSTT3GAPDHGAPDHSHSP90AA1HUWE1HIP1SAXO1IARSIQCNRELCHLDHCMS4A14MTX1NSFNUP98OAZ3ODF2PASKLOC536660PSMC1PSME4PSMA4PPME1RAB2BROPN1SCCPDHSTK33‐‐‐SPAG6SPA17SPATC1SPATA19CCT3CCT8TXNDC8TMEM190TRIM42TUBB4BUBA6UBA1LOC524391NT5C1BAQP7LOC789612SPATA32VAMP3VDAC2
Genes (78): ACE, RAB2B, HUWE1, DESI1, ANKRD42, ODF2, VAMP3, MS4A14, FSIP2, PSMC5, CCT8, AGPAT5, CCDC136, NSF, IARS1, DNAH8, SPA17, CAPZA3, TMEM190, COIL, MTX1, HSP90AA1, SCCPDH, CISD1, TUBB4B, VDAC2, SPAG6, FUNDC2, ALDOC, OAZ3, RPS9, HIP1, LDHC, PSME4, CIMIP2A, CLMN, AKAP4, ROPN1, AKAP3, PASK, UBA1, CFAP77, GOT1, GSTM3, PDPK1, UBA6, SAXO1, CCNY, ARMC12, CCT3, GAPDH, PRKACA, STK33, SH3GLB1, CCIN, PSMD4, SPATA32, PPME1, SPACA9, ALDOA, RELCH, CABYR, TRIM42, SPATC1, IQCN, ANKRD28, DNAH17, AQP7, TXNDC8, GAPDHS, PSMA4, PRKAR1A, SPATA19, NUP98, ARMC10, DNAJB6, NT5C1B, PSMC1
